Paper: PMC11883433
Source: Rummagene, which extracts columns of genes from supplementary tables. Genes are given as human symbols even where the study used another organism, and not in the table's order.

Column: rstb.2023.0382.nxml-Table_1-Unnamed_0
Genes (7): EXOSC2 EXOSC3 EXOSC5 EXOSC6 EXOSC7 EXOSC8 EXOSC9

Column: rstb.2023.0382.nxml-Table_1-human_gene_name
Genes (9): DIS3 EXOSC1 EXOSC3 EXOSC4 EXOSC5 EXOSC6 EXOSC7 EXOSC8 EXOSC9
